Paper: PMC12037451
Gene lists read by software from the paper's tables and supplementary files (Rummagene). Names were converted to human gene symbols, whatever the organism studied; row order is not kept.

Column: 18_2025_5717_MOESM3_ESM.xlsx-target_for_prediction-Unnamed_2
Genes (15): AKT1, EGFR, MAP2K1, MAP2K4, MAP2K6, MAP2K7, MAP3K10, MAP3K12, MAP3K15, MAP3K7, MAP4K3, MAP4K4, RORC, RPS6KB1, VEGFA
